Paper: PMC5836539 (part 4 of 13)
Source: Rummagene, which extracts columns of genes from supplementary tables. Genes are given as human symbols even where the study used another organism, and not in the table's order.

Column: MSB-14-e7858-s004.xlsx-SK-Mel28vs24_Hsp90i-Gene_names
Caption: Overall, we identified ~7,000 proteins and ~15,500 phosphosites with a localization probability > 0.75 (**Dataset EV2**)  Dataset EV2  Click here for additional data file
Genes (1482): A2M, AAK1, ABCB6, ABCB7, ABCB8, ABCC1, ABCD1, ABCD3, ABCF1, ABCF2, ABCF3, ABHD11, ABHD14B, ABI1, ABRACL, ACAA1, ACAA2, ACADM, ACADS, ACADSB, ACAP2, ACO1, ACO2, ACOT13, ACOT2, ACOT7, ACOX1, ACP2, ACSF2, ACSF3, ACSL4, ACSS1, ACTL6A, ACTN4, ACTR1A, ACTR2, ACTR3, ACY1, ACYP1, ADAM10, ADAM9, ADD1, ADD3, ADISSP, ADPRS, ADSL, ADSS2, AFG2A, AFG3L2, AGK, AGL, AGO2, AGPS, AGTRAP, AHCYL1, AIFM1, AK2, AK3, AK4, AKAP11, AKAP12, AKAP8L, AKR1A1, AKR1B1, AKR7A2, AKT1, ALAD, ALCAM, ALDH1A1, ALDH1A3, ALDH1B1, ALDH1L2, ALDH3A2, ALDH4A1, ALDH6A1, ALDH7A1, ALDH9A1, ALDOC, ALG2, AMDHD2, AMPD2, ANKRD44, ANKS1A, ANO6, ANXA1, ANXA11, ANXA2, ANXA4, ANXA6, AP1G1, AP2A2, APEH, APIP, APOL2, APP, APPL2, ARAP1, ARF5, ARFGAP2, ARFGAP3, ARFGEF2, ARFIP1, ARFIP2, ARHGAP1, ARHGAP12, ARHGAP5, ARHGEF12, ARHGEF18, ARL2, ARL6IP1, ARL6IP5, ARL8B, ARMC8, ARMC9, ARMCX3, ARPC4, ASAH1, ASB9, ASCC3, ASMTL, ASPH, ASPSCR1, ATAD3A, ATG4B, ATG7, ATIC, ATL3, ATM, ATOX1, ATP13A1, ATP1A1, ATP1B1, ATP1B3, ATP2B4, ATP5F1B, ATP5ME, ATP5MG, ATP5PB, ATP5PD, ATP5PF, ATP5PO, ATP6AP2, ATP6V0A1, ATP6V0D1, ATP6V1C1, ATPAF1, ATXN10, B3GAT3, BAG5, BAIAP2, BAIAP2L1, BANF1, BAX, BAZ1B, BCKDHA, BCKDHB, BCKDK, BCL2L13, BCS1L, BDH1, BECN1, BET1, BIN1, BLVRB, BMS1, BOLA2, BOP1, BORCS6, BPNT1, BPNT2, BRD4, BSDC1, BSG, BTF3L4, BYSL, BZW1, BZW2, C11orf68, C1QBP, C1orf198, CA8, CADM1, CALD1, CALM1, CALR, CALU, CAMK2D, CANX, CAP1, CAP2, CAPG, CAPN2, CAPS, CAPZA1, CARHSP1, CARS1, CARS2, CASP1, CASP3, CAST, CAV1, CAVIN1, CAVIN3, CBR3, CBS, CBX5, CCAR2, CCDC134, CCDC22, CCDC50, CCDC88A, CCDC9, CCDC93, CD109, CD2BP2, CD55, CD58, CD59, CD9, CDC42BPB, CDC42EP3, CDC42EP4, CDH2, CDK2, CDK5, CDK6, CDS2, CDV3, CELF1, CELF2, CEP131, CEP170, CEP41, CERT1, CFAP20, CFAP36, CFL1, CHCHD1, CHCHD4, CHD1L, CHMP1A, CHMP4A, CHMP4B, CHMP6, CIAO2B, CISD1, CKAP4, CKAP5, CLASP2, CLCN7, CLINT1, CLIP1, CLPP, CLPTM1, CLPTM1L, CLTB, CMBL, CMC1, CNN2, CNP, CNPY2, CNPY4, CNRIP1, CNTN1, CNTNAP3, COA6, COBLL1, COMMD1, COMMD10, COMMD3, COMMD7, COMMD9, COPS2, COPS4, COPS5, COPS6, COPS7A, COPS8, COQ5, COTL1, COX6B1, COX6C, CPM, CPNE3, CPPED1, CPQ, CPT2, CRAT, CRELD1, CRIP2, CROT, CRTAP, CRTC1, CRYAB, CRYL1, CRYZ, CSE1L, CSNK2A1, CSRP1, CSRP2, CST3, CSTB, CTBP2, CTNNA1, CTNNB1, CTNND1, CTPS1, CTPS2, CTSZ, CTTNBP2NL, CUL4A, CUX1, CYB5R3, CYFIP1, CYP27A1, CYRIB, D2HGDH, DAB2, DAD1, DAP, DAP3, DARS2, DAZAP1, DBI, DBNL, DBT, DCPH1, DCPS, DCTD, DCUN1D1, DDAH1, DDAH2, DDT, DDX17, DDX18, DDX27, DDX54, DECR1, DEK, DERA, DFFA, DHCR24, DHCR7, DHRS1, DHRS7, DHTKD1, DHX30, DHX36, DHX8, DIABLO, DIAPH2, DIS3, DLAT, DNAJA3, DNAJB1, DNAJC11, DNAJC13, DNAJC21, DNASE2, DNM1L, DNMT1, DNTTIP2, DOCK1, DOCK10, DOCK7, DOCK9, DPY19L1, DPY30, DPYSL2, DPYSL3, DTX3L, DUSP3, DYNC1LI1, DYNLRB1, ECE1, ECH1, ECI1, ECI2, EDF1, EEF1D, EEF1G, EFHD2, EHBP1, EHD1, EHD2, EHD3, EIF2B2, EIF2B4, EIF2B5, EIF2D, EIF4A2, EIF4E, EIF4G3, EIF4H, EIF6, ELMO1, ELMO2, ELOA, EMG1, EML2, EML4, ENG, ENO1, ENO2, EP300, EP400, EPB41, EPB41L2, EPB41L3, EPHX1, EPS15, ERAL1, ERAP2, ERGIC1, ERLEC1, ERLIN1, ERLIN2, ERMP1, ERP29, ESYT1, ESYT2, ETFA, EXOC6B, EYA3, FABP5, FAF1, FAH, FAHD1, FAHD2A, FAM114A1, FAM114A2, FAM3C, FAM8A1, FAR1, FARSB, FASTKD2, FASTKD4, FASTKD5, FBL, FDPS, FECH, FERMT2, FH, FHL2, FHOD1, FKBP15, FKBP1A, FKBP9, FLNA, FLNB, FLNC, FMNL2, FN1, FNBP1, FNDC3A, FNTB, FSCN1, FSTL1, FTO, FTSJ3, FUCA1, FUT8, FXYD5, G6PD, GAA, GABARAPL2, GALE, GALNT7, GANAB, GAPVD1, GAS2L3, GAS7, GATAD2A, GATAD2B, GATB, GBE1, GBF1, GBP1, GCA, GCC1, GCDH, GCSH, GDAP1, GET3, GFM1, GFM2, GFPT1, GFUS, GGA1, GGA2, GGH, GIPC1, GLA, GLB1, GLG1, GLOD4, GLRX, GLRX3, GLS, GLUD1, GLUL, GM2A, GMDS, GMPPA, GMPPB, GMPS, GNAQ, GNB1, GNB2, GNG2, GNL2, GNL3, GNPAT, GNPDA1, GNPTG, GNS, GOLGA2, GOLGA4, GOLIM4, GOLM1, GOLPH3, GON7, GOT2, GPATCH11, GPC6, GPHN, GPNMB, GPX4, GRB2, GRHPR, GSK3B, GSN, GSS, GSTM1, GSTM2, GSTM3, GSTO1, GTF2I, GTPBP1, GUF1, GYG1, GYS1, H1-1, H1-10, H1-4, H1-5, H3C1, H4C1, H6PD, HABP4, HACL1, HADHA, HADHB, HARS2, HDAC1, HDGFL3, HDHD5, HEATR1, HEATR3, HEBP1, HECTD1, HECTD3, HEXA, HEXB, HEXIM1, HGH1, HGS, HIBCH, HINT1, HIP1, HK2, HLA-B, HLA-DRB1, HM13, HMBS, HMGA1, HMGA2, HMGB2, HMGB3, HMGCL, HMGN5, HMOX1, HNRNPA3, HNRNPF, HNRNPH3, HNRNPR, HOMER3, HOOK3, HPCAL1, HS1BP3, HS2ST1, HSD17B10, HSD17B11, HSD17B12, HSDL1, HSP90AA1, HSP90B1, HSPA12A, HSPA13, HSPA2, HSPA4, HSPA4L, HSPA5, HSPA9, HSPB1, HSPD1, HSPE1, HTATIP2, HYOU1, IBA57, ICAM1, IDH1, IDH3A, IDH3B, IDI1, IFT27, IGBP1, IGF2BP1, IGF2BP2, IGF2BP3, IGF2R, IKBIP, IL1RAP, ILKAP, IMMT, IMPA1, IMPDH2, INF2, INTS3, IPO4, IQGAP1, ITGA1, ITGA2, ITGA3, ITGB1, ITGB3, ITGB8, ITPA, ITPK1, ITPR3, ITPRID2, ITSN2, IVNS1ABP, IWS1, JAM3, KANK2, KDM1A, KGD4, KHDRBS3, KIAA0930, KIF13B, KIF1B, KIF2A, KPNA1, KPNA2, KPNA4, KRI1, KRR1, KTN1, L2HGDH, LACTB2, LAMA4, LAMB1, LAMC1, LAMTOR1, LANCL2, LARP4, LARP7, LARS2, LAS1L, LASP1, LBR, LCP1, LEMD2, LGALS3, LGMN, LIMA1, LIMCH1, LIMD1, LLPH, LMAN1, LMAN2, LMCD1, LMF2, LMNA, LMNB1, LMO7, LNPEP, LONP1, LPCAT1, LPCAT2, LPIN1, LPXN, LRPPRC, LRRFIP2, LSG1, LSM3, LSM4, LTA4H, LUZP1, LXN, LYPLA1, LYPLA2, LYPLAL1, LYRM7, LZIC, LZTFL1, LZTS1, M6PR, MACF1, MAGED2, MAN1B1, MANF, MAP1B, MAP1LC3B, MAP2K1, MAP4, MAP4K4, MAPK1, MAPRE2, MARCKS, MARK2, MATN2, MBD3, MCAM, MCAT, MCCC1, MCCC2, MCFD2, MCTS1, MDH1, MDH2, ME2, MELTF, METAP1, METTL1, METTL26, MFAP1, MFF, MFGE8, MGME1, MIA3, MICAL1, MID1, MIF, MINDY1, MIX23, MLEC, MLIP, MMAB, MMP14, MMS19, MMUT, MON2, MPG, MPP1, MPRIP, MPZ, MRE11, MRPL44, MRPL46, MRPL55, MRPS14, MRPS17, MRPS18B, MRPS2, MRPS22, MRPS23, MRPS24, MRPS25, MRPS27, MRPS28, MRPS31, MRPS34, MRPS35, MRPS5, MRPS7, MRPS9, MRTO4, MT-ATP8, MT-ND5, MTHFD2, MTOR, MTPN, MTREX, MTX1, MTX2, MVD, MVP, MYBBP1A, MYDGF, MYG1, MYH10, MYH9, MYL12A, MYO18A, MYO1B, MYO1C, MYO1D, MYO1E, MYO5A, MYO6, MYO9B, MYOF, NAA10, NAA15, NAA50, NAGA, NAMPT, NANS, NAP1L4, NAPRT, NARS1, NAXE, NBN, NCAM1, NCEH1, NCKAP1, NCSTN, NDRG1, NDUFA10, NDUFA12, NDUFA13, NDUFA2, NDUFA5, NDUFA8, NDUFA9, NDUFAF2, NDUFAF3, NDUFAF4, NDUFB1, NDUFB10, NDUFB7, NDUFB8, NDUFS1, NDUFS2, NDUFS3, NDUFS5, NDUFS7, NDUFS8, NDUFV2, NECTIN2, NEDD4L, NEFL, NEU1, NF2, NFIX, NFKB1, NFKB2, NFS1, NFU1, NHERF1, NIBAN2, NIF3L1, NIFK, NIP7, NIPBL, NIPSNAP1, NIPSNAP3A, NLN, NMD3, NMNAT1, NNMT, NNT, NOC4L, NOL11, NOL3, NOL6, NOL9, NOP14, NOP16, NOP53, NOP56, NOP58, NOSIP, NOTCH2, NPC1, NPEPL1, NPTN, NQO1, NR2C2AP, NR3C1, NRBP1, NSA2, NSFL1C, NT5C2, NT5C3A, NT5DC1, NUB1, NUCB1, NUCKS1, NUDCD2, NUDCD3, NUDT19, NUDT3, NUDT5, NUMBL, NUP50, OAT, OBSL1, OGA, OPA1, OPTN, OS9, OSBPL2, OSBPL8, OSBPL9, OSGEP, OSTF1, OTUD7B, OXSR1, P3H1, P4HA1, P4HA2, P4HB, PA2G4, PACSIN2, PAFAH1B1, PAFAH1B3, PAICS, PAIP1, PAK1, PAK4, PALLD, PANK4, PARK7, PARP9, PATL1, PAWR, PBDC1, PBK, PBRM1, PC, PCCB, PCID2, PCK2, PCMT1, PCYOX1, PCYT2, PDAP1, PDCD6IP, PDE12, PDE6D, PDHA1, PDHB, PDIA3, PDIA4, PDIA5, PDK3, PDLIM1, PDLIM5, PDPR, PDS5A, PDS5B, PEBP1, PES1, PFKM, PFN1, PGAM1, PGD, PGLS, PGM1, PGP, PGRMC2, PHGDH, PHLDA3, PHLDB2, PIGG, PIGU, PIK3C3, PIK3R1, PIK3R4, PIP4K2A, PIP4K2C, PIR, PITHD1, PITRM1, PLAUR, PLCB3, PLD3, PLEC, PLEKHO2, PLOD2, PLP1, PML, PMM2, PNPT1, POFUT1, POFUT2, POGLUT1, POGLUT3, POLB, POLDIP2, POLDIP3, POLR1A, POLR1B, POLR1C, POLR1D, POLR2H, PON2, POR, PPA2, PPCS, PPFIBP1, PPIB, PPIP5K2, PPP1R14B, PPP1R18, PPP1R2, PPP1R21, PPP1R9B, PPP2R5A, PPP2R5D, PPP3CA, PPP3R1, PPP6R3, PRAF2, PRAME, PRDX2, PRDX4, PRDX6, PREB, PREP, PRKAR2A, PRKAR2B, PRKCA, PRMT3, PRPF38B, PRPS1, PRPS2, PRPSAP1, PSAP, PSAT1, PSIP1, PSMD6, PSME1, PSME2, PSME3, PSME4, PSMF1, PSMG1, PSMG2, PSPC1, PTCD3, PTDSS2, PTGR1, PTPA, PTPN1, PTPN12, PTPN23, PTPN9, PTPRF, PUM3, PUS1, PYCARD, PYGL, QDPR, QKI, RAB13, RAB27A, RAB32, RAB34, RAB38, RAB5A, RAB7A, RAB9A, RABGAP1, RAD21, RAD23A, RAD50, RAI1, RAI14, RANBP1, RAP1A, RAP1GDS1, RAP2B, RAPH1, RASAL2, RAVER1, RB1CC1, RBM28, RBMX, RBX1, RCC1, RCL1, RCN3, RDH13, RDX, RELCH, RER1, RETSAT, REXO2, RGS10, RHEB, RMDN3, RNASEH2A, RNF114, RNF14, RNF213, RNF214, RNMT, RPE, RPF2, RPL14, RPL18A, RPL24, RPL28, RPL34, RPL36, RPL36A, RPL7A, RPL7L1, RPP30, RPRD1B, RPS11, RPS19, RPS4Y1, RPS6KA5, RPS9, RRAGA, RRAGC, RRAS, RRM1, RRM2B, RRP9, RRS1, RSL1D1, RTCA, RTF2, RTN4IP1, RUSF1, RUVBL1, RUVBL2, S100A6, SACM1L, SAE1, SAMD9, SAMHD1, SAMM50, SARM1, SARS2, SASH1, SBDS, SCAMP3, SCAMP4, SCARB1, SCD, SCP2, SCPEP1, SCYL1, SCYL2, SDCBP, SDE2, SDF2L1, SDHC, SDSL, SEC14L2, SEC24B, SEC24D, SEC61A1, SEPHS1, SEPTIN11, SEPTIN6, SERPINB1, SERPINB8, SERPINE2, SERPINH1, SESN3, SFXN1, SGCD, SH3BGRL, SH3BP1, SH3BP4, SH3GLB1, SH3PXD2B, SHC1, SHMT1, SHMT2, SHROOM2, SHTN1, SIAE, SIPA1L2, SIRAL1, SIRT2, SKIC2, SKIC8, SLC12A2, SLC12A4, SLC16A3, SLC25A10, SLC25A12, SLC25A3, SLC25A5, SLC26A2, SLC27A1, SLC27A4, SLC35B2, SLC38A2, SLC39A14, SLC3A2, SLC44A1, SLC67A1, SLC7A1, SLC7A5, SLFN5, SMAD3, SMARCA5, SMARCC1, SMCHD1, SMG9, SMPD4, SMYD5, SNAP29, SNF8, SNRPC, SNTB1, SNU13, SNX2, SNX27, SNX5, SNX8, SNX9, SOD2, SORBS1, SORD, SORT1, SOX10, SOX13, SP1, SP100, SPAG9, SPARC, SPCS1, SPNS1, SPR, SPRYD4, SQOR, SQSTM1, SRC, SRGAP2, SRI, SRM, SRPK2, SRPRA, SRR, SSB, SSBP1, ST13, ST3GAL4, STAM, STARD13, STAT1, STAT3, STAT5B, STAU1, STIM1, STING1, STOML2, STON1, STT3A, STX12, STX7, STXBP1, SUB1, SUCLG1, SUCLG2, SUGT1, SUMO2, SUN1, SUN2, SUPV3L1, SURF4, SWAP70, SYAP1, SYNE2, SYNE3, SYNM, SYPL1, TAGLN2, TANC1, TBC1D10A, TBC1D23, TBC1D4, TBC1D5, TBCD, TBL2, TBL3, TCAF1, TCIRG1, TDRD7, TES, TEX10, TEX264, TFB2M, TFG, TFIP11, TFRC, TGM2, THEM4, THNSL1, THOC1, THOC2, THOC5, THOC6, THOP1, THUMPD3, TIGAR, TIMM10B, TIMM44, TIMM50, TIMM8A, TIMMDC1, TIMP3, TIPRL, TJP1, TLN2, TM9SF1, TM9SF3, TMED2, TMED4, TMED5, TMED7, TMEM201, TMEM214, TMEM245, TMEM87A, TMF1, TMPO, TMTC3, TMX2, TMX3, TNPO3, TNRC6B, TNS1, TNS3, TOLLIP, TOM1, TOM1L2, TOMM20, TOMM22, TOP1, TOP2B, TOR1AIP2, TP53I3, TP53RK, TPD52, TPI1, TPM1, TPMT, TPP1, TPRG1L, TPRKB, TRAP1, TRAPPC4, TRIM28, TRIM33, TRIM4, TRIM5, TRIO, TRIP13, TRIP6, TRMT1, TRMT6, TRNT1, TRPV2, TSC22D1, TSC22D4, TSFM, TSN, TSNAX, TTC27, TTC38, TTLL12, TUBB4A, TUBB6, TUFM, TWF1, TWF2, TXN2, TXNDC17, TXNDC5, TXNL1, TXNRD1, UAP1, UBA2, UBASH3B, UBE2D2, UBE2I, UBE2J1, UBE2L3, UBE2R2, UBE3C, UBE4B, UBQLN1, UBQLN2, UBR1, UCHL5, UEVLD, UGDH, UGP2, UNC119B, UPP1, UQCR10, UQCRB, UQCRC1, UQCRC2, UQCRFS1, URI1, UROD, USO1, USP14, USP19, USP4, USP5, USP9X, UTP14A, UTP15, UTP20, UTP4, UTP6, UTRN, VAC14, VAMP3, VAT1, VAV2, VCP, VDAC2, VKORC1L1, VMP1, VPS16, VPS25, VPS26A, VPS26C, VPS35L, VPS36, VPS50, VWA8, WARS1, WASF2, WASHC4, WASHC5, WBP2, WDFY1, WDR1, WDR11, WDR12, WDR18, WDR3, WDR36, WDR4, WDR43, WDR70, WDR91, WIPF1, WRNIP1, WWTR1, XPNPEP3, XPO1, XPO5, XRCC1, XRCC5, XRCC6, XRN1, XRN2, XYLB, YARS1, YARS2, YIF1B, YIPF6, YWHAG, YWHAH, YWHAQ, ZC3H11A, ZC3H7A, ZC3H7B, ZCCHC8, ZDHHC13, ZFYVE16, ZMPSTE24, ZNF326, ZNF622, ZYX

Column: MSB-14-e7858-s004.xlsx-Hsp90_interactors-Hsp90_family_interactors1; MSB-14-e7858-s005.xlsx-Hsp90_intercators-Hsp90_family_protein_interactor_1; MSB-14-e7858-s003.xlsx-Hsp90_interactors-Hsp90_family_protein_interactors_1
Caption: Overall, we identified ~7,000 proteins and ~15,500 phosphosites with a localization probability > 0.75 (**Dataset EV2**)  Dataset EV2  Click here for additional data file
Genes (1063): AARS1, AARSD1, ABL1, ACSL3, ACTA1, ACTB, ACTC1, ACTG1, ACTN1, ACTN4, ACVR1B, ACVR1C, ACVR2B, ACVRL1, ADRA2C, AGO1, AGO2, AGO3, AGO4, AHCY, AHR, AHSA1, AICDA, AIP, AIPL1, AKR1B10, AKT1, AKT2, ALDOA, ALG2, ALK, ALPK1, AMBRA1, AMHR2, ANAPC2, ANKMY2, ANP32D, ANXA2, AP2A1, AP2A2, AP2B1, AP2M1, APAF1, APOB, APP, AR, ARAF, AREL1, ARHGAP1, ARHGDIA, ARMC5, ARNT, ARRB1, ARRB2, ASB17, ASB2, ASB3, ASB4, ASB6, ASGR1, ASH2L, ATF2, ATF3, ATP5F1A, ATP5F1B, ATR, AURKA, AURKB, AURKC, AXIN1, AXL, BAG2, BAG3, BAG4, BBX, BCL2, BCL2L1, BCL6, BCR, BECN1, BID, BIRC2, BIRC3, BIRC5, BLK, BLM, BMAL1, BMPR1A, BMX, BPIFB4, BRAF, BRCA1, BRCA2, BRMS1, BTK, BTRC, CACYBP, CALD1, CALM1, CAMK1G, CAMK2A, CAMK2B, CAMK2D, CAMK2G, CAMK4, CAMKK1, CAMKK2, CAMKMT, CAMKV, CAND1, CANX, CAP1, CAPN1, CARM1, CAV1, CCAR2, CCDC117, CCT2, CCT4, CCT6A, CD4, CDC25A, CDC25C, CDC37, CDC37L1, CDC73, CDH1, CDK1, CDK11A, CDK13, CDK14, CDK15, CDK18, CDK2, CDK3, CDK4, CDK5, CDK5R1, CDK6, CDK7, CDK9, CDKL2, CDKL4, CDKN1A, CDKN2A, CDKN2C, CEBPE, CEP250, CEP57, CEP76, CEP97, CERS2, CFLAR, CFTR, CHEK1, CHERP, CHM, CHORDC1, CHTF18, CHUK, CILK1, CKB, CKS1B, CKS2, CLCN2, CLK2, CLK3, CNN2, CNOT6, CNR2, COBLL1, COPS3, COPS5, COPS6, COXFA4, CRNKL1, CSF1R, CSNK1A1, CSNK1E, CSNK2A1, CSNK2A2, CTNNB1, CUL1, CUL2, CUL3, CUL4A, CUL4B, CUL5, CXXC1, CYP2E1, DAP3, DAPK1, DAPK2, DAPK3, DARS1, DCLK2, DCUN1D1, DDOST, DDR1, DDR2, DDX24, DDX46, DET1, DHX15, DICER1, DLX6, DMPK, DMRTA1, DNAAF9, DNAJA1, DNAJA2, DNAJA3, DNAJC7, DNAJC8, DNMT1, DSN1, DTX4, DUOX2, DYNC1H1, DYRK1B, DYRK2, DYRK4, EDRF1, EEF1A1, EEF1AKMT3, EEF2, EEF2K, EFTUD2, EGFR, EIF2AK1, EIF2AK2, EIF2AK3, EIF2S1, EIF3H, EIF4EBP1, ENC1, ENGASE, ENO1, EP300, EPAS1, EPHA1, EPHA2, EPHA4, EPHB1, EPRS1, ERBB2, ERBB3, ERBB4, ERN1, ESR1, ESR2, EWSR1, EXT1, EXT2, F2R, FAM162A, FANCA, FANCC, FASN, FASTK, FBH1, FBL, FBXL12, FBXL13, FBXL14, FBXL15, FBXL18, FBXL2, FBXL3, FBXL8, FBXO10, FBXO17, FBXO24, FBXO25, FBXO27, FBXO28, FBXO3, FBXO33, FBXO34, FBXO38, FBXO4, FBXO40, FBXO6, FBXO9, FBXW11, FBXW2, FBXW5, FBXW7, FBXW8, FER, FES, FGF3, FGFR1, FGFR3, FGFR4, FGR, FKBP4, FKBP5, FKBP6, FKBP8, FKBPL, FLII, FLNA, FLT1, FLT3, FLT4, FN1, FNIP1, FOXD4L6, FOXM1, FOXP2, FRK, FUS, FYN, G2E3, GABARAP, GABARAPL1, GABARAPL2, GAN, GAPDH, GBA1, GBP1, GDI1, GIGYF2, GNA12, GNAI2, GNB2, GNG2, GPN1, GRB2, GRK2, GRK4, GRK5, GRK6, GRK7, GRPEL1, GSK3A, GSK3B, GTF2E2, GTF2IRD2, GUCY1A2, GUCY1B1, GZMA, H2AX, H3-4, HACL2, HCFC1, HCK, HDAC1, HDAC2, HDAC5, HDAC6, HDAC8, HECTD1, HECTD3, HERC4, HERC6, HES1, HGS, HIF1A, HIF3A, HIPK4, HK2, HLA-B, HLA-DRA, HLA-DRB1, HLA-DRB3, HLA-DRB4, HLA-DRB5, HMG20B, HMGA1, HNRNPA1, HNRNPA2B1, HNRNPK, HNRNPM, HOPX, HP1BP3, HSF1, HSPA1A, HSPA1B, HSPA1L, HSPA2, HSPA4, HSPA5, HSPA6, HSPA8, HSPA9, HSPB1, HSPD1, HSPE1, HSPH1, HTT, HUWE1, IARS2, IFIT1, IFT54, IGF1R, IKBKB, IKBKE, IKBKG, ILF3, ILK, INSR, INSRR, IP6K2, IPO4, IQCB1, IRAK1, IRAK2, IRAK3, IRF1, IRF2, IRF3, IRS2, IRS4, ISG15, ISX, ITGB1BP2, ITK, ITPR3, JAK1, JAK2, JUN, KAT5, KATNA1, KBTBD4, KBTBD7, KCNA5, KCNA6, KCNG1, KCNH2, KCNQ4, KCNS3, KCTD8, KDM4B, KDR, KEAP1, KHDRBS2, KHSRP, KIF5B, KIT, KLHL1, KLHL10, KLHL13, KLHL14, KLHL15, KLHL22, KLHL23, KLHL25, KLHL26, KLHL29, KLHL32, KLHL34, KLHL36, KLHL38, KLHL6, KPNA5, KPNB1, KRT10, KRT9, KSR1, KSR2, KTN1, LAMP2, LARP4B, LATS1, LATS2, LCK, LDHA, LDHB, LGALS3BP, LGMN, LIMK1, LIMK2, LMAN1, LNX1, LOXL2, LRP1, LRR1, LRRK2, LRSAM1, LSM1, LTBP1, LY96, LYN, MAFG, MAGED2, MAP1A, MAP1LC3A, MAP1LC3B, MAP2K1, MAP2K2, MAP2K5, MAP2K7, MAP3K1, MAP3K11, MAP3K12, MAP3K14, MAP3K15, MAP3K2, MAP3K3, MAP3K5, MAP3K6, MAP3K7, MAP3K8, MAP3K9, MAP4, MAP4K1, MAP4K2, MAP4K4, MAPK1, MAPK13, MAPK14, MAPK15, MAPK4, MAPK6, MAPK7, MAPK8, MAPRE2, MAPT, MARCKS, MAST2, MATK, MAX, MCF2, MCM2, MCM3, MCM5, MCM6, MDH1, MDM2, MDM4, MEPCE, MERTK, MET, METTL18, METTL22, MGMT, MID1, MIF, MINK1, MIS12, MKKS, MKX, MLF2, MLLT3, MMP2, MOS, MRE11, MS4A2, MSR1, MST1R, MTHFD1, MTOR, MTREX, MTTP, MUC1, MUSK, MYC, MYG1, MYH9, MYLK2, MYLK3, MYLK4, MYO1C, MYO3B, MYOCD, MYOD1, NANS, NASP, NBN, NDRG1, NEDD8, NEK11, NEK8, NEK9, NES, NFAT5, NFIC, NFKB1, NFKB2, NFKBIB, NFKBIE, NFRKB, NHLRC1, NLRC4, NLRP12, NLRP2, NLRP3, NLRP4, NOD1, NOD2, NOS1, NOS2, NOS3, NOX1, NOX3, NOX5, NPAS2, NPHP4, NPM1, NPR1, NPR2, NPRL2, NPY, NQO2, NR1H3, NR1I2, NR1I3, NR2C2, NR3C1, NR3C2, NSL1, NTRK1, NTRK2, NTRK3, NUAK2, NUCLEOLIN, NUDC, NUDCD2, NUDCD3, NUFIP1, NUMA1, NUP62, NXF1, OGA, OGT, P2RX7, P4HB, PABPC1, PACRG, PAFAH1B1, PAK1, PAK6, PAN2, PARK7, PASK, PCBP1, PCGF1, PCGF3, PCGF6, PDGFA, PDGFRB, PDIK1L, PDPK1, PDRG1, PDXP, PEX14, PFAS, PGK1, PGR, PHF5A, PHGDH, PHKB, PI4K2A, PI4K2B, PIH1D1, PIK3C3, PIM1, PIM2, PIM3, PINK1, PIWIL2, PKM, PKN1, PKN2, PLAAT4, PLAU, PLCE1, PLG, PMF1, PNCK, POGK, POLH, POLL, POLR2A, POLR2E, PPARA, PPARD, PPARG, PPEF2, PPID, PPIL2, PPP2R1A, PPP2R2B, PPP3R1, PPP5C, PPP6R3, PRDM1, PREB, PRKAA1, PRKAA2, PRKACA, PRKACB, PRKAG1, PRKCA, PRKCB, PRKCD, PRKCE, PRKCG, PRKCH, PRKCI, PRKCQ, PRKCZ, PRKD1, PRKD2, PRKDC, PRKG2, PRKN, PRKX, PRMT5, PRP4K, PRPF19, PRPF8, PRR14L, PSAT1, PSKH1, PSKH2, PSMA2, PSMA3, PSMB5, PSMD1, PSMD10, PTEN, PTGDR, PTGDS, PTGES3, PTGES3L-AARSD1, PTK2, PTK2B, PTK6, PUF60, RAB40A, RAC1, RAD21, RAD50, RAD51, RAD52, RAE1, RAF1, RAG1, RALBP1, RAMAC, RAPSN, RB1, RBBP4, RBBP7, RBCK1, RCAN1, RCBTB1, RCBTB2, RCC2, RET, REV1, RFWD3, RGS11, RGS6, RGS7, RGS9, RHOBTB1, RHOBTB2, RIGI, RIPK1, RIPK2, RIPK3, RNF10, RNF111, RNF114, RNF19B, RNF40, ROR2, RPAP3, RPL12, RPL17, RPL23A, RPL24, RPL29, RPL3, RPL30, RPL32, RPL4, RPL5, RPL6, RPL7, RPL8, RPLP0, RPS11, RPS13, RPS15A, RPS16, RPS2, RPS20, RPS3, RPS3A, RPS4X, RPS6, RPS6KA1, RPS6KA2, RPS6KA3, RPS6KA5, RPS6KA6, RPS6KB1, RPS6KB2, RPS6KC1, RPS6KL1, RPSA, RPTOR, RUNX1T1, RUVBL1, RUVBL2, S100A1, S100A2, S100A6, S100A8, SACK1H, SAP30, SCRIB, SDF2, SENP3, SERBP1, SETD1A, SETDB1, SF3A1, SF3A2, SF3A3, SF3B1, SF3B2, SF3B3, SF3B4, SF3B5, SGK1, SGK2, SGK3, SGTA, SH3RF2, SHC1, SIM1, SIM2, SIN3A, SIN3B, SIRT1, SIRT3, SKP1, SKP2, SLC12A2, SLC12A3, SLC25A3, SLC25A5, SLC2A4, SLC34A1, SLC6A4, SLFN11, SMAD4, SMARCA4, SMARCC1, SMARCC2, SMG1, SMNDC1, SMYD2, SMYD3, SNCA, SNRNP200, SNRPA1, SNRPB, SNRPB2, SNRPD1, SNRPD2, SNRPD3, SNRPE, SNRPF, SNRPG, SOCS6, SOD2, SP1, SPSB1, SPSB3, SPTAN1, SRC, SREBF1, SRPK1, SRPK3, SRSF1, SSBP1, SSR1, SSR3, SSR4, ST13, STARD13, STAT2, STAT3, STAT5A, STIP1, STK11, STK32B, STK32C, STK33, STK36, STK38, STK38L, STRADA, STUB1, STYK1, SUDS3, SUGT1, SUMO1, SUMO2, SUMO3, SUPT5H, SVIL, SVIP, TAB1, TAB2, TAB3, TADA2A, TAF10, TAOK3, TARBP2, TARDBP, TBK1, TBX22, TBXAS1, TCF25, TCP1, TDP2, TEAD2, TELO2, TERF1, TERF2, TERT, TESK1, TESK2, TFDP3, TG, TGFBR1, TGFBR2, TH, THAP4, THRA, TIE1, TJP1, TLR1, TLR2, TLR4, TLR6, TLR7, TLR9, TMPRSS13, TNFAIP3, TNFRSF1A, TNFRSF1B, TNK1, TNK2, TNNI3K, TOMM34, TOMM40, TOMM70, TP53, TP53RK, TP73, TPM3, TPMT, TRADD, TRAF1, TRAF2, TRAF3IP2, TRIM10, TRIM17, TRIM2, TRIM29, TRIM32, TRIM36, TRIM37, TRIM41, TRIM49, TRIM56, TRIM7, TRIM73, TRIM74, TRIM8, TSSK1B, TSSK2, TSSK3, TSSK4, TSSK6, TTC1, TTC12, TTC28, TTC31, TTC4, TTC9C, TTI1, TTI2, TTN, TUBA1A, TUBA4A, TUBAL3, TUBB, TUBB2A, TUBB2B, TUBB4B, TUBG1, TUFM, TXNDC5, TYK2, TYMP, TYRO3, U2AF1, U2AF2, U2SURP, UBA1, UBASH3B, UBC, UBE2N, UBL4A, UCHL1, ULK1, UNC45A, UNC45B, UNK, UQCRC2, URI1, USP19, USP50, VARS1, VCAM1, VCL, VCP, VDR, VEGFA, VHL, VIM, VPS18, VPS41, VWF, WASF3, WASL, WDR20, WDR5, WDR76, WEE1, WNK4, WSB2, WT1, WWP1, XPO1, XRCC1, YES1, YTHDC2, YWHAB, YWHAE, YWHAG, YWHAH, YWHAQ, YWHAZ, ZAP70, ZBED4, ZBTB17, ZBTB20, ZBTB49, ZC3H7B, ZMYM1, ZNF215, ZNF74

Column: MSB-14-e7858-s004.xlsx-Hsp90_interactors-Unnamed_3; MSB-14-e7858-s005.xlsx-Hsp90_intercators-Unnamed_3; MSB-14-e7858-s003.xlsx-Hsp90_interactors-Unnamed_3
Caption: Overall, we identified ~7,000 proteins and ~15,500 phosphosites with a localization probability > 0.75 (**Dataset EV2**)  Dataset EV2  Click here for additional data file
Genes (1057): AARS1, AARSD1, ABL1, ACSL3, ACTA1, ACTB, ACTC1, ACTG1, ACTN1, ACTN4, ACVR1B, ACVR1C, ACVR2B, ACVRL1, ADRA2C, AGO1, AGO2, AGO3, AGO4, AHCY, AHR, AHSA1, AICDA, AIP, AIPL1, AKR1B10, AKT1, AKT2, ALDOA, ALG2, ALK, ALPK1, AMBRA1, AMHR2, ANAPC2, ANKMY2, ANP32D, ANXA2, AP2A1, AP2A2, AP2B1, AP2M1, APAF1, APOB, APP, AR, ARAF, AREL1, ARHGAP1, ARHGDIA, ARMC5, ARNT, ARRB1, ARRB2, ASB17, ASB2, ASB4, ASB6, ASGR1, ASH2L, ATF2, ATF3, ATP5F1A, ATP5F1B, ATR, AURKA, AURKB, AURKC, AXIN1, AXL, BAG2, BAG3, BAG4, BBX, BCL2, BCL2L1, BCL6, BCR, BECN1, BID, BIRC2, BIRC3, BIRC5, BLK, BLM, BMAL1, BMPR1A, BMX, BPIFB4, BRAF, BRCA1, BRCA2, BRMS1, BTK, BTRC, CACYBP, CALD1, CALM1, CAMK1G, CAMK2A, CAMK2B, CAMK2D, CAMK2G, CAMK4, CAMKK1, CAMKK2, CAMKMT, CAMKV, CAND1, CANX, CAP1, CAPN1, CARM1, CAV1, CCAR2, CCDC117, CCT2, CCT4, CCT6A, CD4, CDC25A, CDC25C, CDC37, CDC37L1, CDC73, CDH1, CDK1, CDK11A, CDK13, CDK14, CDK15, CDK18, CDK2, CDK3, CDK4, CDK5, CDK5R1, CDK6, CDK7, CDK9, CDKL2, CDKL4, CDKN1A, CDKN2A, CDKN2C, CEBPE, CEP250, CEP57, CEP76, CEP97, CERS2, CFLAR, CFTR, CHEK1, CHERP, CHM, CHORDC1, CHTF18, CHUK, CILK1, CKB, CKS1B, CKS2, CLCN2, CLK2, CLK3, CNN2, CNOT6, CNR2, COBLL1, COPS3, COPS5, COPS6, COXFA4, CRNKL1, CSF1R, CSNK1A1, CSNK1E, CSNK2A1, CSNK2A2, CTNNB1, CUL1, CUL2, CUL3, CUL4A, CUL4B, CUL5, CXXC1, CYP2E1, DAP3, DAPK1, DAPK2, DAPK3, DARS1, DCLK2, DCUN1D1, DDOST, DDR1, DDR2, DDX24, DDX46, DET1, DHX15, DICER1, DLX6, DMPK, DMRTA1, DNAAF9, DNAJA1, DNAJA2, DNAJA3, DNAJC7, DNAJC8, DNMT1, DSN1, DTX4, DUOX2, DYNC1H1, DYRK1B, DYRK2, DYRK4, EDRF1, EEF1A1, EEF1AKMT3, EEF2, EEF2K, EFTUD2, EGFR, EIF2AK1, EIF2AK2, EIF2AK3, EIF2S1, EIF3H, EIF4EBP1, ENC1, ENGASE, ENO1, EP300, EPAS1, EPHA1, EPHA2, EPHA4, EPHB1, EPRS1, ERBB2, ERBB3, ERBB4, ERN1, ESR1, ESR2, EWSR1, EXT1, EXT2, F2R, FAM162A, FANCA, FANCC, FASN, FASTK, FBH1, FBL, FBXL12, FBXL13, FBXL14, FBXL15, FBXL18, FBXL2, FBXL3, FBXL8, FBXO10, FBXO17, FBXO24, FBXO25, FBXO27, FBXO28, FBXO3, FBXO33, FBXO34, FBXO38, FBXO4, FBXO40, FBXO6, FBXO9, FBXW11, FBXW2, FBXW5, FBXW7, FBXW8, FER, FES, FGF3, FGFR1, FGFR3, FGFR4, FGR, FKBP4, FKBP5, FKBP6, FKBP8, FKBPL, FLII, FLNA, FLT1, FLT3, FLT4, FN1, FNIP1, FOXD4L6, FOXM1, FOXP2, FRK, FUS, FYN, G2E3, GABARAP, GABARAPL1, GABARAPL2, GAN, GAPDH, GBA1, GBP1, GDI1, GIGYF2, GNA12, GNAI2, GNB2, GNG2, GPN1, GRB2, GRK2, GRK4, GRK5, GRK6, GRK7, GRPEL1, GSK3A, GSK3B, GTF2E2, GTF2IRD2, GUCY1A2, GUCY1B1, GZMA, H2AX, H3-4, HACL2, HCFC1, HCK, HDAC1, HDAC2, HDAC5, HDAC6, HDAC8, HECTD1, HECTD3, HERC4, HERC6, HES1, HGS, HIF1A, HIF3A, HIPK4, HK2, HLA-B, HLA-DRA, HLA-DRB1, HLA-DRB5, HMG20B, HMGA1, HNRNPA1, HNRNPA2B1, HNRNPK, HNRNPM, HOPX, HP1BP3, HSF1, HSPA1A, HSPA1B, HSPA1L, HSPA2, HSPA4, HSPA5, HSPA6, HSPA8, HSPA9, HSPB1, HSPD1, HSPE1, HSPH1, HTT, HUWE1, IARS2, IFIT1, IFT54, IGF1R, IKBKB, IKBKE, IKBKG, ILF3, ILK, INSR, INSRR, IP6K2, IPO4, IQCB1, IRAK1, IRAK2, IRAK3, IRF1, IRF2, IRF3, IRS2, IRS4, ISG15, ISX, ITGB1BP2, ITK, ITPR3, JAK1, JAK2, JUN, KAT5, KATNA1, KBTBD4, KBTBD7, KCNA5, KCNA6, KCNG1, KCNH2, KCNQ4, KCNS3, KCTD8, KDM4B, KDR, KEAP1, KHDRBS2, KHSRP, KIF5B, KIT, KLHL1, KLHL10, KLHL13, KLHL14, KLHL15, KLHL22, KLHL25, KLHL26, KLHL29, KLHL32, KLHL34, KLHL36, KLHL38, KLHL6, KPNA5, KPNB1, KRT10, KRT9, KSR1, KSR2, KTN1, LAMP2, LARP4B, LATS1, LATS2, LCK, LDHA, LDHB, LGALS3BP, LGMN, LIMK1, LIMK2, LMAN1, LNX1, LOXL2, LRP1, LRR1, LRRK2, LRSAM1, LSM1, LTBP1, LY96, LYN, MAFG, MAGED2, MAP1A, MAP1LC3A, MAP1LC3B, MAP2K1, MAP2K2, MAP2K5, MAP2K7, MAP3K1, MAP3K11, MAP3K12, MAP3K14, MAP3K15, MAP3K2, MAP3K3, MAP3K5, MAP3K6, MAP3K7, MAP3K8, MAP3K9, MAP4, MAP4K1, MAP4K2, MAP4K4, MAPK1, MAPK13, MAPK14, MAPK15, MAPK4, MAPK6, MAPK7, MAPK8, MAPRE2, MAPT, MARCKS, MARS1, MAST2, MATK, MAX, MCF2, MCM2, MCM3, MCM5, MCM6, MDH1, MDM2, MDM4, MEPCE, MERTK, MET, METTL18, METTL22, MGMT, MID1, MIF, MINK1, MIS12, MKKS, MKX, MLF2, MLLT3, MMP2, MOS, MRE11, MS4A2, MSR1, MST1R, MTHFD1, MTOR, MTREX, MTTP, MUC1, MUSK, MYC, MYG1, MYH9, MYLK2, MYLK3, MYLK4, MYO1C, MYO3B, MYOCD, MYOD1, NANS, NASP, NBN, NDRG1, NEDD8, NEK11, NEK8, NEK9, NES, NFAT5, NFIC, NFKB1, NFKB2, NFKBIB, NFKBIE, NFRKB, NHLRC1, NLRC4, NLRP12, NLRP2, NLRP3, NLRP4, NOD1, NOD2, NOS1, NOS2, NOS3, NOX1, NOX3, NPAS2, NPHP4, NPM1, NPR1, NPR2, NPRL2, NPY, NQO2, NR1H3, NR1I2, NR1I3, NR2C2, NR3C1, NR3C2, NSL1, NTRK1, NTRK2, NTRK3, NUAK2, NUCLEOLIN, NUDC, NUDCD2, NUDCD3, NUFIP1, NUMA1, NUP62, NXF1, OGA, OGT, P2RX7, P4HB, PABPC1, PACRG, PAFAH1B1, PAK1, PAN2, PARK7, PASK, PCBP1, PCGF1, PCGF3, PCGF6, PDGFA, PDGFRB, PDIK1L, PDPK1, PDRG1, PDXP, PEX14, PFAS, PGK1, PGR, PHF5A, PHGDH, PHKB, PI4K2A, PI4K2B, PIH1D1, PIK3C3, PIM1, PIM2, PIM3, PINK1, PIWIL2, PKM, PKN1, PKN2, PLAAT4, PLAU, PLCE1, PLG, PMF1, PNCK, POGK, POLH, POLL, POLR2A, POLR2E, PPARA, PPARD, PPARG, PPEF2, PPID, PPIL2, PPP2R1A, PPP2R2B, PPP3R1, PPP5C, PPP6R3, PRDM1, PREB, PRKAA1, PRKAA2, PRKACA, PRKACB, PRKAG1, PRKCA, PRKCB, PRKCD, PRKCE, PRKCG, PRKCH, PRKCI, PRKCQ, PRKCZ, PRKD1, PRKD2, PRKDC, PRKG2, PRKN, PRKX, PRMT5, PRP4K, PRPF19, PRPF8, PRR14L, PSAT1, PSKH1, PSKH2, PSMA2, PSMA3, PSMB5, PSMD1, PSMD10, PTEN, PTGDR, PTGDS, PTGES3, PTGES3L-AARSD1, PTK2, PTK2B, PTK6, PUF60, QARS1, RAB40A, RAC1, RAD21, RAD50, RAD51, RAD52, RAE1, RAF1, RAG1, RALBP1, RAMAC, RAPSN, RB1, RBBP4, RBBP7, RBCK1, RCAN1, RCBTB1, RCBTB2, RCC2, RET, REV1, RFWD3, RGS11, RGS6, RGS7, RGS9, RHOBTB1, RHOBTB2, RIGI, RIPK1, RIPK2, RIPK3, RNF10, RNF111, RNF114, RNF19B, RNF40, ROR2, RPAP3, RPL12, RPL17, RPL23A, RPL24, RPL29, RPL3, RPL30, RPL32, RPL4, RPL5, RPL6, RPL7, RPL8, RPLP0, RPS11, RPS13, RPS15A, RPS16, RPS2, RPS20, RPS3, RPS3A, RPS4X, RPS6, RPS6KA1, RPS6KA2, RPS6KA3, RPS6KA5, RPS6KA6, RPS6KB1, RPS6KB2, RPS6KC1, RPS6KL1, RPSA, RPTOR, RUNX1T1, RUVBL1, RUVBL2, S100A1, S100A2, S100A6, S100A8, SACK1H, SAP30, SCRIB, SDF2, SENP3, SERBP1, SETD1A, SETDB1, SF3A1, SF3A2, SF3A3, SF3B1, SF3B2, SF3B3, SF3B4, SF3B5, SGK1, SGK2, SGK3, SGTA, SH3RF2, SHC1, SIM1, SIM2, SIN3A, SIN3B, SIRT1, SIRT3, SKP1, SKP2, SLC12A2, SLC12A3, SLC25A3, SLC25A5, SLC2A4, SLC34A1, SLC6A4, SLFN11, SMAD4, SMARCA4, SMARCC1, SMARCC2, SMG1, SMNDC1, SMYD2, SMYD3, SNCA, SNRNP200, SNRPA1, SNRPB, SNRPB2, SNRPD1, SNRPD2, SNRPD3, SNRPE, SNRPF, SNRPG, SOCS6, SP1, SPSB1, SPSB3, SPTAN1, SRC, SREBF1, SRPK1, SRPK3, SRSF1, SSBP1, SSR1, SSR3, SSR4, ST13, STARD13, STAT2, STAT3, STAT5A, STIP1, STK11, STK32B, STK32C, STK33, STK36, STK38, STK38L, STRADA, STUB1, STYK1, SUDS3, SUGT1, SUMO1, SUMO2, SUMO3, SUPT5H, SVIL, SVIP, TAB1, TAB2, TAB3, TAF10, TAOK3, TARBP2, TARDBP, TBK1, TBX22, TBXAS1, TCF25, TCP1, TDP2, TEAD2, TELO2, TERF1, TERF2, TERT, TESK1, TESK2, TFDP3, TG, TGFBR1, TGFBR2, TH, THAP4, THRA, TIE1, TJP1, TLR1, TLR2, TLR4, TLR6, TLR7, TLR9, TMPRSS13, TNFAIP3, TNFRSF1A, TNFRSF1B, TNK1, TNK2, TNNI3K, TOMM34, TOMM40, TOMM70, TP53, TP53RK, TP73, TPM3, TPMT, TRADD, TRAF1, TRAF2, TRAF3IP2, TRIM10, TRIM17, TRIM2, TRIM29, TRIM32, TRIM36, TRIM37, TRIM41, TRIM49, TRIM56, TRIM7, TRIM73, TRIM74, TRIM8, TSSK1B, TSSK2, TSSK3, TSSK4, TSSK6, TTC1, TTC12, TTC28, TTC31, TTC4, TTC9C, TTI1, TTI2, TTN, TUBA1A, TUBA4A, TUBAL3, TUBB, TUBB2A, TUBB2B, TUBB4B, TUBG1, TUFM, TXNDC5, TYK2, TYMP, TYRO3, U2AF1, U2AF2, U2SURP, UBA1, UBASH3B, UBC, UBE2N, UBL4A, UCHL1, ULK1, UNC45A, UNC45B, UNK, UQCRC2, URI1, USP19, USP50, VARS1, VCAM1, VCL, VCP, VDR, VEGFA, VHL, VIM, VPS18, VPS41, VWF, WASF3, WASL, WDR20, WDR5, WDR76, WEE1, WNK4, WSB2, WT1, WWP1, XPO1, XRCC1, YES1, YTHDC2, YWHAB, YWHAE, YWHAG, YWHAH, YWHAQ, YWHAZ, ZAP70, ZBED4, ZBTB17, ZBTB20, ZBTB49, ZC3H7B, ZMYM1, ZNF215, ZNF74

Column: MSB-14-e7858-s004.xlsx-MITF_target_genes-MITF_transcriptional_target_genes1; MSB-14-e7858-s005.xlsx-MITF_target_genes-MITF_transcriptional_target_genes_1
Caption: Overall, we identified ~7,000 proteins and ~15,500 phosphosites with a localization probability > 0.75 (**Dataset EV2**)  Dataset EV2  Click here for additional data file
Genes (107): ACO2, ACP5, ACSL1, AMDHD2, APOE, APOLD1, ASAH1, ATP1A1, ATP6V1B2, ATP6V1C1, BCL2, BEST1, BIRC7, CA14, CADM1, CAPN3, CDK2, CDK5R1, CDKN1A, CDKN2A, CHKA, CLCN7, CTSK, DAPK1, DCT, DIAPH1, DSTYK, EDNRB, ESRP1, FAM53B, FRMD4B, GAPDHS, GM2A, GMPR, GNPTAB, GPM6B, GPNMB, GPR137B, GPR143, GREB1, GYG2, GZMB, HIF1A, HPGD, HPS4, IL6R, INPP4B, IRF4, ITGA4, ITPKB, IVNS1ABP, KCNN2, KIT, LGALS3, LYSET, LYST, MBP, MC1R, MDH1, MET, MICAL1, MLANA, NDST2, NGFR, OSCAR, OSTM1, PHACTR1, PIR, PLA1A, PMEL, PPM1H, PRKCB, PSEN2, QDPR, RAB27A, RHOQ, RRAGD, SCARB1, SEMA6A, SERPINE1, SGK3, SHTN1, SLC11A1, SLC19A2, SLC1A4, SLC45A2, SLC7A8, SORT1, SOX13, ST3GAL6, STX7, STXBP1, TBC1D16, TBX2, TDRD7, TFAP2A, TMC6, TMCC2, TNFRSF14, TPH1, TRPM1, TYR, TYRP1, UBL3, USP48, VAT1, ZFYVE16
